Gene lists read by software from the paper's tables and supplementary files (Rummagene). Names were converted to human gene symbols, whatever the organism studied; row order is not kept.

Genes (1598): AAAS, AAK1, ABRAXAS1, ACACA, ACKR3, ACTA1, ACTA2, ACTB, ACTC1, ACTG1, ACTG2, ACTL6A, ACTN1, ACTN2, ACTN4, ACTR1A, ACTR2, ACTR3, ACTR8, ADCY3, ADCY7, ADCY9, ADRB2, AGFG1, AGO1, AGO2, AHCTF1, AHR, AIP, AKT1, AKT2, AKT3, AMBRA1, AMPH, ANAPC1, ANAPC10, ANAPC11, ANAPC15, ANAPC16, ANAPC2, ANAPC4, ANAPC5, ANAPC7, ANK3, ANXA1, ANXA2, ANXA6, AP1B1, AP1G1, AP1M1, AP1M2, AP1S1, AP2A1, AP2A2, AP2B1, AP2M1, AP2S1, AP4M1, APBB1, APC, APLP2, APOB, APP, APPL1, AQR, ARCN1, ARF1, ARF4, ARFGAP1, ARFGAP2, ARFGAP3, ARHGAP1, ARHGAP26, ARHGDIA, ARHGDIB, ARHGEF18, ARHGEF2, ARHGEF7, ARIH1, ARPC1A, ARPC1B, ARPC2, ARPC3, ARPC4, ARPC5, ARRB1, ARRB2, ASF1B, ATG101, ATM, ATP5F1A, ATP5F1B, ATP5F1C, ATP6V1E1, ATR, AURKA, AURKB, AURKC, AVP, AXIN1, AXL, BABAM1, BABAM2, BAG1, BANF1, BARD1, BAX, BAZ1B, BBS2, BCAS2, BCL2L11, BCL6, BCR, BECN1, BET1, BET1L, BIN1, BIRC2, BIRC3, BIRC5, BLM, BMI1, BNIP1, BNIP2, BORA, BRAF, BRCA1, BRCA2, BRF1, BRIP1, BRK1, BSG, BTAF1, BTRC, BUB1B, BUB3, BUD31, BYSL, C1QBP, CALR, CAMK2B, CAMK2D, CAMK2G, CANX, CAPZA2, CARD11, CARM1, CASP3, CASP8, CAV1, CBL, CBLB, CBX3, CBX5, CBX6, CCAR1, CCNA2, CCNB1, CCNB2, CCND1, CCND2, CCNE1, CCNE2, CCNF, CCNH, CCNK, CCNT1, CCP110, CCT2, CCT3, CCT4, CCT5, CCT6A, CCT7, CCT8, CD14, CD247, CD2AP, CD3D, CD3G, CD4, CD44, CD47, CD74, CD81, CD86, CDC16, CDC20, CDC23, CDC25A, CDC25B, CDC25C, CDC26, CDC27, CDC37, CDC42, CDC5L, CDC6, CDC73, CDH1, CDH2, CDK1, CDK2, CDK4, CDK5, CDK5RAP2, CDK6, CDK7, CDK9, CDKN1A, CDKN1B, CDKN2A, CDT1, CEBPA, CEBPB, CENPE, CENPF, CENPH, CENPL, CENPN, CENPQ, CENPS, CENPX, CEP131, CEP164, CEP250, CEP290, CEP57, CEP78, CFTR, CGN, CHAF1B, CHD1, CHD1L, CHD3, CHD4, CHEK1, CHEK2, CHERP, CHRM2, CHTOP, CHUK, CKAP5, CKS1B, CLASP1, CLASP2, CLEC2A, CLP1, CLSPN, CLTA, CLTB, CLTC, CLTCL1, COG1, COG2, COG4, COG5, COP1, COPA, COPB1, COPB2, COPE, COPG1, COPG2, COPS2, COPS3, COPS4, COPS5, COPS6, COPS7A, COPS7B, COPS8, COPZ1, COPZ2, CPSF1, CPSF2, CPSF3, CPSF7, CREB1, CREBBP, CRKL, CRNKL1, CRYAB, CSF1R, CSK, CSNK1A1, CSNK1D, CSNK1E, CSNK2A1, CSNK2A2, CSNK2B, CSTF3, CTBP1, CTCF, CTDP1, CTNNA1, CTNNA2, CTNNB1, CTNND1, CTR9, CTTN, CUL1, CUL2, CUL3, CUL4A, CUL5, CUX1, CXCR4, CYFIP1, CYFIP2, DAB2, DAG1, DAXX, DCTN1, DCTN2, DCTN3, DCTN4, DCTN5, DDB1, DDB2, DDIT4, DDOST, DDX21, DDX39A, DDX39B, DDX42, DDX46, DDX5, DEK, DHX15, DHX16, DHX9, DIAPH1, DLG1, DLG4, DNA2, DNAJA1, DNAJA2, DNAJA3, DNAJA4, DNAJB1, DNAJC6, DNM1, DNM2, DNMT1, DNMT3B, DOCK2, DPYSL2, DPYSL3, DPYSL4, DTX1, DTX3L, DVL1, DVL2, DVL3, DYNC1H1, DYNC1I2, DYNC2H1, DYNLL1, DYNLL2, DYNLRB1, DYNLRB2, DYRK2, E2F1, ECT2, EEF1A1, EEF1A2, EEF1G, EEF2, EFTUD2, EGF, EGFR, EHMT1, EHMT2, EID1, EIF2S1, EIF3A, EIF3B, EIF3G, EIF4A1, EIF4A2, EIF4A3, EIF4B, EIF4E, EIF4G1, ELAVL1, ELAVL2, ELMO1, ELMO2, ELOB, ELOC, ELP1, ELP2, EME1, ENO1, ENO2, ENO3, EP300, EP400, EPAS1, EPB41L3, EPHA2, EPHB2, EPN1, EPN2, EPS15, EPS15L1, ERBB2, ERBB3, ERBB4, ERBIN, ERCC1, ERCC2, ERCC3, ERCC4, ERCC5, ERCC8, ERLIN2, ESPL1, ESR1, ESR2, ETF1, ETS1, ETS2, EZH2, F11R, F2R, FADD, FBL, FBXL12, FBXL13, FBXL14, FBXL15, FBXL16, FBXL18, FBXL19, FBXL20, FBXL22, FBXL3, FBXL4, FBXL5, FBXL7, FBXL8, FBXO10, FBXO15, FBXO17, FBXO2, FBXO21, FBXO22, FBXO27, FBXO30, FBXO31, FBXO32, FBXO4, FBXO40, FBXO41, FBXO44, FBXO5, FBXO6, FBXO7, FBXO9, FBXW10, FBXW11, FBXW12, FBXW2, FBXW4, FBXW5, FBXW7, FBXW8, FBXW9, FCHO1, FCHO2, FGF1, FGF10, FGF17, FGF18, FGF19, FGF2, FGF20, FGF22, FGF23, FGF3, FGF4, FGF5, FGF6, FGF7, FGF8, FGF9, FGFR1, FGFR2, FGFR4, FKBP1A, FKBP4, FKBP5, FMNL1, FN1, FNBP1, FNBP1L, FNTA, FNTB, FOS, FOXO1, FOXO3, FRS2, FUS, FYN, FZD4, FZR1, GADD45A, GAK, GAPDH, GAPDHS, GAPVD1, GATAD2B, GBF1, GCN1, GDI2, GGA1, GHR, GJA1, GLI1, GLI2, GLI3, GMPPB, GNA11, GNA13, GNAI1, GNAI2, GNAI3, GNAL, GNAO1, GNAQ, GNAS, GNAT1, GNAT2, GNAT3, GNAZ, GNB1, GNB2, GNB3, GNB4, GNB5, GNG12, GNG5, GOLGA2, GOLGB1, GOSR1, GPS1, GRB2, GRIN2D, GRK2, GRK3, GSK3B, GSPT1, GTF2A2, GTF2B, GTF2E1, GTF2E2, GTF2F1, GTF2F2, GTF2H1, GTF2H2, GTF2H3, GTF2H4, GTF2H5, GTF2I, GTF3C1, H2AC1, H2AC11, H2AC20, H2AC21, H2AC25, H2AC6, H2AC7, H2AX, H2AZ1, H2AZ2, H2BC1, H2BC11, H2BC12, H2BC13, H2BC15, H2BC18, H2BC21, H2BC26, H2BC5, H3-3B, H3-4, H3-5, H3C15, HAT1, HAUS1, HAUS4, HAUS5, HAUS6, HDAC1, HDAC2, HEBP1, HECTD2, HERC2, HERC5, HERC6, HGS, HIF1A, HIF3A, HIP1, HIP1R, HIPK2, HJURP, HLA-A, HLA-B, HLA-C, HLA-DRB1, HLA-E, HMGN1, HNRNPA0, HNRNPA1, HNRNPA2B1, HNRNPA3, HNRNPC, HNRNPD, HNRNPF, HNRNPH1, HNRNPK, HNRNPL, HNRNPM, HNRNPR, HNRNPU, HNRNPUL1, HRAS, HSF1, HSP90AA1, HSP90AB1, HSP90B1, HSPA1A, HSPA1B, HSPA1L, HSPA2, HSPA4, HSPA4L, HSPA5, HSPA6, HSPA8, HSPA9, HSPB1, HSPD1, HSPH1, HTT, HUS1, ID2, IFIH1, IFNAR1, IFNGR1, IFT122, IFT140, IGF1R, IGF2R, IGFL1, IGFL2, IGFL3, IGFLR1, IKBKB, IKBKE, IL6ST, ILK, INPP5D, INPPL1, INSR, INTS1, INTS11, INTS13, INTS14, INTS2, INTS3, INTS4, INTS7, IPO4, IPO5, IQGAP1, IQGAP2, IQGAP3, IRF3, IRF7, IRS1, ISG15, ISY1, ITCH, ITGAV, ITGB1, ITGB3BP, ITGB5, ITPR1, ITSN1, JAK1, JAK2, JMY, JUN, JUNB, JUP, KAT2A, KAT2B, KAT5, KAT7, KDELR1, KDELR2, KDM1A, KDM4A, KDM4B, KDM5A, KDM5B, KDR, KEAP1, KHDRBS1, KIAA0319, KIF11, KIF22, KIF23, KIF2A, KIF2C, KIRREL1, KIT, KL, KLB, KLC1, KLF4, KLHL12, KLRF2, KMT2A, KMT5A, KNL1, KNTC1, KPNB1, KRAS, KRT17, KRT18, KRT7, LAMB1, LAMB2, LAMB3, LAMC1, LAMTOR1, LAT2, LCK, LDLR, LDLRAP1, LEF1, LEO1, LIG1, LIG3, LMAN1, LMNA, LMNB1, LMO7, LONRF1, LRP2, LRP6, LSM2, LSM4, LSM7, LY96, LYN, M6PR, MAD1L1, MAD2L1, MAGOH, MAGOHB, MAP2K1, MAP2K2, MAP2K3, MAP3K1, MAP3K5, MAP3K7, MAPK1, MAPK11, MAPK12, MAPK14, MAPK3, MAPK6, MAPK8, MAPK9, MAPKAPK3, MAPRE1, MAPT, MARK3, MAT1A, MAT2A, MAVS, MCM2, MCM3, MCM4, MCM5, MCM6, MCM7, MCRS1, MDC1, MDM2, MDM4, MED15, MED16, MED17, MED21, MED23, MED24, MED25, MED27, MED4, MED6, MEI4, MEMO1, MIB2, MIS18A, MIS18BP1, MLST8, MNAT1, MORF4L1, MPRIP, MRE11, MST1R, MTA1, MTA2, MTA3, MTOR, MTREX, MUS81, MYB, MYBBP1A, MYC, MYD88, MYH10, MYH11, MYH14, MYH2, MYH3, MYH8, MYH9, MYL1, MYL12A, MYL12B, MYL6, MYL9, MYLIP, MYO1C, MYO1E, MYO1F, MYO5A, MYO5B, MYO5C, MYO6, MYO9B, MYOD1, NAP1L1, NAP1L4, NAT10, NBAS, NBN, NCAM1, NCAPD3, NCAPG2, NCBP1, NCBP2, NCKAP1, NCKAP1L, NCOA3, NCOR1, NCOR2, NCSTN, NDC1, NDC80, NECAP1, NEDD4, NEDD4L, NEDD8, NEK2, NEK9, NELFB, NET1, NF1, NFE2L2, NFKB1, NFKB2, NFKBIA, NGFR, NHERF1, NOB1, NOC2L, NOP56, NOP58, NOTCH1, NOTCH2, NOTCH3, NPHP4, NPM1, NR3C1, NRAS, NRG1, NRG2, NRP1, NSD2, NTRK1, NTRK2, NUCLEOLIN, NUDC, NUDT21, NUF2, NUP107, NUP133, NUP153, NUP155, NUP160, NUP188, NUP205, NUP210, NUP35, NUP37, NUP43, NUP50, NUP54, NUP58, NUP62, NUP85, NUP88, NUP93, NUP98, NXF1, ODF2, OPRM1, ORC1, ORC3, ORC4, ORC5, ORC6, OTUB1, P4HB, PABPC1, PABPN1, PACSIN2, PAF1, PAFAH1B1, PAK1, PAK2, PAPOLA, PARD3, PARD6A, PARP1, PCBP1, PCBP2, PCM1, PCNA, PCNT, PDCD6IP, PDGFRB, PDIA3, PDS5A, PDS5B, PEBP1, PELP1, PFDN5, PGD, PGK2, PHF5A, PIAS1, PIAS2, PIAS3, PIAS4, PICALM, PIK3C2A, PIK3C2B, PIK3C3, PIK3R1, PIK3R4, PIN1, PINK1, PITPNA, PKLR, PKM, PKN2, PLCB3, PLCG1, PLEC, PLK1, PLRG1, PLSCR1, PLXNA1, PMF1, PML, PNO1, POLD1, POLD2, POLD3, POLD4, POLDIP3, POLK, POLR1B, POLR1C, POLR1D, POLR1E, POLR2B, POLR2C, POLR2D, POLR2E, POLR2F, POLR2G, POLR2H, POLR2I, POLR2J, POLR2K, POLR2L, POLR3A, POLR3B, POLR3C, POM121, POU2F1, POU5F1, PPARG, PPARGC1A, PPIA, PPIB, PPID, PPIE, PPIF, PPIH, PPIL1, PPP1CA, PPP1CB, PPP1CC, PPP2CA, PPP2CB, PPP2R1A, PPP2R1B, PPP2R2A, PPP2R5C, PPP3CC, PPP3R1, PPP5C, PRKAA1, PRKAA2, PRKAB1, PRKACA, PRKACB, PRKAG1, PRKAR1A, PRKAR1B, PRKAR2A, PRKAR2B, PRKCA, PRKCB, PRKCD, PRKCE, PRKCI, PRKCZ, PRKDC, PRKN, PRMT1, PRMT5, PRPF19, PRPF3, PRPF4, PRPF40A, PRPF6, PRPF8, PSEN1, PSEN2, PSMC1, PSMC2, PSMC3, PSMC4, PSMC5, PSMD1, PSMD11, PSMD14, PSMD2, PSMD4, PTBP1, PTEN, PTGES3, PTK2, PTPN11, PTPN6, PUF60, PXN, RAB11A, RAB1A, RAB1B, RAB5A, RAB6A, RAB8A, RAC1, RAC2, RAC3, RACGAP1, RACK1, RAD18, RAD21, RAD23A, RAD23B, RAD50, RAD51, RAE1, RAF1, RALA, RALB, RALBP1, RAN, RANBP2, RANBP6, RANGAP1, RAP1A, RAP1B, RARA, RASA3, RB1, RBBP4, RBBP5, RBBP6, RBCK1, RBL2, RBM22, RBX1, RCC2, RCHY1, RCOR1, REC114, RELA, REN, REPS1, REST, RET, RFC1, RFC2, RFC3, RFC4, RFC5, RHEB, RHOA, RHOB, RHOC, RHOG, RHOT1, RHOT2, RIC8A, RIF1, RIGI, RING1, RIOK1, RIOK2, RIPK1, RIPK2, RMI1, RNF111, RNF114, RNF115, RNF144B, RNF168, RNF19A, RNF19B, RNF2, RNF213, RNF217, RNF4, RNF8, ROBO1, ROCK2, RPA1, RPA2, RPA3, RPL10A, RPL11, RPL12, RPL13, RPL13A, RPL14, RPL15, RPL17, RPL18, RPL18A, RPL19, RPL21, RPL22, RPL23, RPL23A, RPL24, RPL26, RPL27, RPL27A, RPL28, RPL29, RPL3, RPL30, RPL31, RPL32, RPL34, RPL35, RPL35A, RPL36, RPL37, RPL37A, RPL38, RPL4, RPL5, RPL6, RPL7, RPL7A, RPL8, RPL9, RPLP0, RPLP1, RPLP2, RPN1, RPN2, RPP30, RPS10, RPS11, RPS12, RPS14, RPS15, RPS15A, RPS16, RPS17, RPS18, RPS19, RPS2, RPS20, RPS21, RPS23, RPS24, RPS25, RPS27, RPS27A, RPS28, RPS29, RPS3, RPS3A, RPS5, RPS6, RPS6KA1, RPS7, RPS9, RPSA, RPTOR, RRAGC, RRAGD, RRAS, RSF1, RTF1, RUNX2, RUVBL1, RUVBL2, SAP18, SAP30BP, SAR1B, SARNP, SART1, SCARB1, SCARB2, SCFD1, SDC1, SDC2, SDC4, SEC11A, SEC11C, SEC13, SEC23A, SEC23B, SEC23IP, SEC24A, SEC24B, SEC24C, SEC24D, SEC31A, SEC31B, SEC61G, SEH1L, SET, SF1, SF3A1, SF3A2, SF3A3, SF3B1, SF3B2, SF3B3, SF3B4, SF3B5, SF3B6, SFN, SFPQ, SGIP1, SGTA, SH3GL2, SHC1, SIAH1, SIAH2, SIN3A, SIN3B, SIRPA, SIRT1, SKI, SKIC8, SKIL, SKP1, SKP2, SLC18A3, SLC25A4, SLC2A8, SLU7, SLX1B, SLX4, SMAD1, SMAD2, SMAD3, SMAD4, SMAD5, SMAD7, SMARCA2, SMARCA4, SMARCA5, SMC2, SMC3, SMC4, SMG1, SMG7, SMU1, SMURF1, SMURF2, SNAI1, SNAPC3, SNCA, SNRNP200, SNRNP40, SNRNP70, SNRPA, SNRPA1, SNRPB, SNRPB2, SNRPC, SNRPD2, SNRPD3, SNRPE, SNRPF, SNRPG, SNU13, SNURF, SNW1, SNX9, SOD1, SOX9, SP1, SP100, SPAG9, SPC24, SPC25, SPCS1, SPCS2, SPCS3, SPRY1, SPRY2, SPSB1, SPTAN1, SPTBN1, SPTBN2, SQSTM1, SRC, SREBF1, SRRM1, SRRM2, SRRT, SRSF1, SRSF11, SRSF2, SRSF3, SRSF5, SRSF6, SRSF7, SRSF9, SSNA1, SSR2, SSR3, SSRP1, STAG1, STAM, STAM2, STAMBP, STAT1, STAT2, STAT3, STAT5A, STAT5B, STAT6, STAU1, STIP1, STON2, STRAP, STUB1, STX18, STX1A, STX5, STXBP1, SUFU, SUGT1, SUMO1, SUMO2, SUMO3, SUMO4, SUN1, SUN2, SUPT16H, SUPT4H1, SUPT5H, SURF4, SUZ12, SYK, SYNE2, SYNJ1, SYNJ2, SYT1, SYT2, SYT9, TAB1, TAB2, TADA3, TAF10, TAF1B, TAF1L, TAF2, TAF5, TAF6, TAF7, TAF9, TAOK1, TBK1, TBL1XR1, TBP, TBPL1, TCEA1, TCF3, TCF4, TCP1, TDG, TERF1, TERF2, TERF2IP, TF, TFAP2A, TFDP1, TFG, TFIP11, TFRC, TGFB1, TGFBR1, TGFBR2, TGOLN2, TGS1, THOC3, THOC6, THOC7, TICAM1, TICAM2, TLE1, TLE2, TLE3, TLE4, TLN1, TLR3, TLR4, TMED10, TMED2, TMED9, TNF, TNFAIP3, TNFRSF1A, TNK2, TOP1, TOP2A, TOPBP1, TP53, TP53BP1, TP53BP2, TP73, TPM1, TPM2, TPM3, TPM4, TPR, TPX2, TRA2B, TRAF1, TRAF2, TRAF3, TRAF6, TRAM1, TRAPPC3, TRAPPC4, TRAPPC5, TRAPPC6B, TRIM21, TRIM24, TRIM25, TRIM28, TRIM33, TRIM36, TRIP10, TRIP12, TRRAP, TSC2, TSR1, TTC4, TTC8, TUBA1A, TUBA1B, TUBA3C, TUBA3E, TUBA4A, TUBB, TUBB1, TUBB2A, TUBB2B, TUBB3, TUBB4A, TUBB4B, TUBB6, TUBG1, TUBG2, TUBGCP2, TUBGCP3, TUBGCP4, TUBGCP5, TUFM, TYK2, U2AF1, U2AF2, U2SURP, UBA52, UBB, UBC, UBE2B, UBE2C, UBE2D1, UBE2D2, UBE2D3, UBE2E1, UBE2I, UBE2L6, UBE2N, UBE2V2, UBR2, UBTF, UCHL5, UIMC1, UNKL, UPF1, USO1, USP10, USP15, USP7, USP8, VAMP2, VAMP3, VAMP4, VAMP8, VAV1, VCL, VCP, VDAC1, VDR, VHL, VIM, VLDLR, WASL, WDR5, WDR82, WNT5A, WRN, WSB1, WWP1, XAB2, XPA, XPC, XPO1, XRCC5, XRCC6, YAP1, YBX1, YEATS4, YES1, YKT6, YWHAB, YWHAE, YWHAG, YWHAH, YWHAQ, YWHAZ, YY1, ZC3H11A, ZDHHC13, ZDHHC17, ZNF830, ZNRF1, ZNRF2, ZW10
Column: 41467_2020_20087_MOESM11_ESM.xlsx-Supplementary_Data_8B-InWeb
Caption: S-LDSC. We determined that the non-coding annotations retained the bulk of the overall signals (**8**)  Supplementary Dataset 8

Genes (1443): AAAS, ABCB10, ABCD4, ABCF3, ABCG2, ABHD11, ABHD15, ABHD17B, ABI1, ABRAXAS2, ACBD3, ACHE, ACKR3, ACO1, ACSS2, ACTA1, ACTMAP, ACTR1B, ACTR2, ACVR1, ACVR1B, ACVR2A, ACVR2B, ADA, ADAM17, ADAM23, ADAM8, ADAMTS14, ADAMTSL2, ADCY1, ADGRD2, ADGRL1, ADM2, ADRA1D, ADRA2C, AEBP2, AFMID, AGBL5, AHI1, AIRE, AJAP1, AKAP8, AKIRIN2, AKR1D1, ALAS1, ALDH4A1, ALDH9A1, ALG11, ALG2, ALPK3, AMER2, AMER3, AMHR2, AMMECR1L, AMOTL2, ANAPC13, ANGEL1, ANGPTL4, ANKLE1, ANKRD30BL, ANKRD39, ANKRD63, ANKS6, ANO8, ANXA9, AP1S1, AP1S3, AP3M1, AP5B1, APC2, APMAP, APOBEC3B, AQP10, ARCN1, ARF4, ARF5, ARHGEF19, ARHGEF5, ARID2, ARID5B, ARL1, ARL15, ARL5A, ARMC10, ARMH3, ARPC1B, ARRDC4, ARSG, ARSI, ASCL2, ASCL5, ASGR2, ASIC1, ASL, ASPHD1, ASPHD2, ASS1, ATAD3A, ATCAY, ATF1, ATF4, ATF7, ATG14, ATP6V0A4, ATP6V0E1, ATP6V1B1, ATRN, ATXN1, ATXN3, ATXN7L3B, AUP1, B3GALT6, B3GAT2, B3GAT3, B3GNT2, B4GALT1, B4GALT3, B4GALT5, BAG4, BAMBI, BANF1, BATF, BATF3, BAZ1B, BCAN, BCAT2, BCCIP, BCKDK, BCL11A, BCL2L12, BCR, BEST2, BHLHE22, BICD2, BICRA, BID, BIK, BLOC1S4, BLVRA, BMF, BMP2, BMPR2, BOK, BOLA3, BPHL, BPTF, BRAF, BTBD2, BTBD8, BTG3, BYSL, C10orf95, C17orf58, C19orf12, C19orf25, C1QL1, C1QTNF12, C1QTNF8, C1orf122, C1orf35, C20orf204, C2orf92, C3orf70, C8orf74, C9orf72, CA7, CABLES1, CACNG7, CAD, CALHM1, CALR, CAMK2D, CAMK2G, CAMK2N1, CAPN12, CASP3, CASP9, CASS4, CBFB, CBLC, CBX4, CCDC121, CCDC148, CCDC157, CCDC17, CCDC191, CCDC51, CCDC71, CCDC71L, CCNDBP1, CCNL2, CD58, CD63, CDC23, CDC42, CDC42BPB, CDC42EP1, CDC42EP4, CDC42SE1, CDH15, CDKN1A, CDKN1B, CDKN2C, CDX1, CEACAM4, CEBPA, CEBPD, CEBPG, CENPA, CEP170B, CERS2, CERS4, CES3, CFAP100, CFAP161, CGB7, CGREF1, CHAMP1, CHCHD4, CHPF2, CHRAC1, CHRFAM7A, CHRNA7, CHST10, CHST3, CHST6, CHTF8, CIAO1, CIAO2B, CIBAR1, CIMAP1C, CIMIP2B, CIMIP5, CIROZ, CISD2, CLDN3, CLDN6, CLEC2L, CLEC5A, CLIC5, CLN3, CLN5, CLN6, CLPB, CLUH, CLYBL, CMPK1, CMTM4, CMTM6, CNPPD1, CNPY1, CNST, CNTFR, COA7, COL8A2, COLEC11, COLEC12, COMMD5, COMMD7, COPS7A, COPZ1, COTL1, COX19, COX4I2, CPAMD8, CPNE7, CREB5, CRIPT, CRK, CST3, CST6, CSTB, CTBS, CTDNEP1, CTRL, CUL7, CYB561D1, CYB5B, CYB5R1, CYP1A1, CYP20A1, CYP26A1, CYP27B1, CYP27C1, CYP2S1, DAB2IP, DACT2, DAGLA, DAP3, DARS2, DAW1, DBNDD1, DBT, DBX2, DCLRE1A, DCLRE1B, DCTN6, DDI2, DDIT3, DDN, DDX39B, DEK, DELE1, DHDH, DHX35, DIABLO, DIO3, DIP2A, DIPK1A, DIPK1C, DIPK2A, DLX4, DLX5, DMAC2, DNAAF5, DNAH12, DNAH7, DNAJC14, DNAJC5, DNMBP, DNMT3B, DNMT3L, DOK1, DOK2, DOK3, DPAGT1, DPEP2NB, DPH7, DPPA5, DRAXIN, DTD2, DUOX1, DUSP18, DUSP7, DVL2, DXO, E2F3, E2F4, E2F6, EAPP, EBF3, EBI3, EBPL, ECH1, EEIG2, EFCC1, EFNA2, EFNB2, EGR2, EIF4EBP1, EIF4EBP2, EIF5A2, ELAVL3, ELF3, ELFN1, ELP1, EMG1, ENDOD1, ENG, ENHO, ENOPH1, ENTPD8, EPB41L4B, EPO, EPOR, ERAL1, ERF, ERG, ERICH5, ERICH6B, ERV3-1, ESRRA, ETS2, ETV3, ETV4, EXOSC1, EZR, F2R, F2RL3, F7, FAAP100, FADD, FAF2, FAM110D, FAM117B, FAM168B, FAM181B, FAM43B, FAM53B, FAM78B, FAM89A, FANCM, FANK1, FARSA, FBXL12, FBXO21, FBXO40, FBXO41, FBXO5, FBXW8, FEV, FFAR1, FGF18, FGF19, FGF21, FGF3, FGF8, FHIP2B, FHL3, FKBP14, FKTN, FLYWCH2, FN3KRP, FNDC10, FOSL1, FOXF1, FOXF2, FOXH1, FOXI1, FOXO1, FOXP1, FOXP4, FOXQ1, FOXRED2, FRMD8, FST, FTCDNL1, FUBP3, FURIN, FUT6, FZD10, FZD5, GABARAPL2, GABRD, GAD2, GADD45B, GADD45G, GALNT18, GALNT8, GALNT9, GATAD2B, GATD1, GATD3, GCAT, GCDH, GCH1, GCLM, GDI2, GDNF, GGACT, GGCX, GGT7, GH2, GID8, GIGYF1, GJA3, GLI1, GLI2, GMEB1, GNA13, GNAQ, GNB2, GNE, GNG12, GNG13, GNG4, GPATCH3, GPD1, GPN1, GPR107, GPR137B, GPR157, GPR26, GPR37, GPX7, GRB2, GREM1, GRHPR, GRK1, GSC2, GSS, GTF2F1, GTF2H4, GUCD1, GXYLT1, H1-0, HAP1, HAUS3, HCN2, HDHD2, HDHD5, HEATR6, HECA, HECW2, HES5, HEXD, HEY1, HEYL, HHAT, HIBADH, HID1, HIVEP1, HIVEP2, HMGB4, HMGCL, HMX3, HNF4A, HNRNPA0, HNRNPAB, HOXA1, HOXA4, HOXB5, HOXB8, HOXB9, HOXC10, HOXC13, HOXD1, HOXD13, HPF1, HPS6, HRH3, HRK, HS2ST1, HS3ST2, HS3ST4, HSP90AB1, HSPA5, HSPA9, HSPB1, HSPE1, HSPH1, HTR6, HTT, HUS1B, HYAL2, ICE1, ICMT, ICOSLG, ID4, IDH2, IDH3B, IDNK, IFIT5, IFT57, IFT70B, IGF2R, IGSF3, IKZF1, IKZF5, IL15RA, IL17RA, IL27RA, IMPDH1, ING3, INIP, INPP5J, INSM1, INSM2, INSYN1, IQCB1, IQCK, IRF4, IRF5, IRF6, IRF9, IRS2, IRX2, IRX3, IRX4, ISCA2, ISOC1, ITGA2, ITPK1, ITPKC, JAGN1, JOSD1, JPH4, JTB, JUN, KANK4, KAT6A, KAT6B, KBTBD11, KBTBD4, KCNA3, KCNA7, KCNAB3, KCNC4, KCNJ4, KCNJ6, KCNK15, KCNK17, KCNK5, KCNN1, KCNS3, KCTD5, KCTD9, KDM8, KIAA0040, KIAA1958, KIF16B, KIF19, KIFBP, KIN, KLF13, KLF15, KLF16, KLF2, KLF3, KLF5, KLHL18, KLHL21, KLHL22, KLHL26, KLK14, KMT2A, KNDC1, KNOP1, KPTN, KRAS, KRT33A, KRT83, KRTAP10-11, KRTAP5-1, KRTCAP3, L1TD1, LACC1, LAMTOR3, LAMTOR5, LAPTM4B, LBX2, LDAF1, LEP, LEPROT, LETM2, LHFPL3, LHX3, LIMD1, LIMK1, LIMK2, LIN7B, LMTK2, LMX1B, LONP1, LOXL3, LPIN2, LRG1, LRRC3, LRRC38, LRRC42, LRRC47, LRRC75B, LRSAM1, LSM1, LSM2, LY6H, LYNX1, LYSMD3, LYSMD4, LZTS1, LZTS2, MACIR, MADCAM1, MAFB, MAFF, MAFK, MAG, MAGOH, MAK16, MANBA, MANEAL, MAP1LC3C, MAP2K1, MAPK1, MAPK1IP1L, MAPKAPK5, MAPRE1, MARK2, MASTL, MATN3, MAZ, MBD2, MBOAT1, MCMBP, MCOLN3, ME1, MED20, MED6, MED7, MED9, MEF2D, MEIG1, METTL1, MEX3A, MFN2, MICB, MISFA, MKNK2, MLF1, MLF2, MMS19, MNT, MOAP1, MOB1B, MOCS3, MOGAT3, MPDU1, MPHOSPH10, MPHOSPH6, MPND, MPV17L2, MRE11, MRM3, MRPL15, MRPL20, MRPL32, MRPL44, MRPL49, MRPS18B, MRPS23, MRPS35, MSANTD3, MSH3, MSX1, MT1G, MTA2, MTHFD2, MTMR12, MTMR14, MUC3A, MUC5AC, MVB12B, MVK, MVP, MXD4, MXI1, MYB, MYBL1, MYBPC2, MYF6, MYL10, MYL9, MYLIP, MYLK2, MYOD1, MYOZ1, MYRF, MZT1, NAA50, NACC1, NACC2, NAGLU, NANOS1, NANS, NAPG, NAT16, NAT9, NCKAP5L, NCKIPSD, NDFIP1, NDUFS1, NDUFS5, NEFH, NEIL3, NES, NEU1, NEUROD2, NFE2L3, NFKB2, NFKBIA, NFKBIL1, NFYB, NFYC, NGB, NGLY1, NHLH1, NINJ1, NIPA2, NIPSNAP1, NIPSNAP2, NIT1, NKAIN1, NKX2-1, NKX2-3, NKX2-8, NKX6-2, NLRX1, NMT2, NOBOX, NOG, NOLC1, NOP10, NOP14, NOP16, NOTCH1, NPAS1, NPAS4, NPFFR1, NPPB, NPTX2, NPW, NR5A1, NRBF2, NRF1, NSG1, NT5C, NTHL1, NTN5, NUAK2, NUDT14, NUP35, NUP88, NUS1, NUTF2, NXPH4, NXT1, OAF, OBI1, OCA2, OGDHL, OLIG1, OPTC, OSBPL11, OSCP1, OSR1, OSTF1, OTX1, OTX2, OXSR1, P2RY11, P4HB, PABPN1L, PACRGL, PAEP, PAICS, PAK1IP1, PALD1, PANK3, PANX1, PAQR4, PAQR6, PARD6B, PATZ1, PAX6, PAX7, PAX8, PBX2, PBX3, PCBD1, PCBD2, PCGF3, PCP4L1, PCSK1, PDCD2, PDCD6, PDCL3, PDF, PDIA2, PDIA3, PDIA4, PDIA6, PDP2, PEMT, PEX14, PFDN2, PFN2, PGAM1, PGM2, PGPEP1L, PHB1, PHB2, PHF13, PHF23, PHF5A, PHOX2A, PHRF1, PIANP, PIK3IP1, PIM1, PIP4P1, PITX2, PLA2G4B, PLK3, PLK5, PLLP, PLXDC2, PMF1, PNP, POLE3, POLE4, POLR1E, POLR2J, POLR2K, POLR3K, PON1, POP7, POU3F1, POU3F2, PPARD, PPARG, PPARGC1B, PPAT, PPCDC, PPCS, PPIA, PPIF, PPIL4, PPP1R14C, PPP1R15B, PPP1R1A, PPP1R21, PPP1R9B, PPP3CA, PPP4R2, PRDM12, PREB, PRELID1, PRELP, PRMT6, PROB1, PRR13, PRR14, PRR23E, PRR35, PRRT4, PRTFDC1, PSAP, PSD2, PSMB4, PSMG3, PTCD2, PTGES2, PTGR2, PTPN1, PTPN5, PTPN9, PTPRG, PURA, PUS10, PUS7L, PWP2, PYGB, PYGO2, QNG1, QSOX1, R3HDM4, RAB10, RAB18, RAB20, RAB22A, RAB26, RAB35, RAB38, RAB5C, RAB6A, RAB6B, RABGEF1, RAC2, RANBP6, RAP1B, RAP2B, RASD2, RASGEF1A, RASL11A, RASL11B, RASL12, RBM4, RBM43, RBM48, RBMXL1, RBPJL, RBX1, RCAN3, RCBTB1, RCE1, RDH5, REEP1, REEP2, REG4, REL, RELA, RET, RFPL3, RFT1, RFX1, RFX2, RFX3, RFX4, RFX5, RFXANK, RGS19, RHNO1, RHOG, RIMOC1, RIMS4, RINL, RIPK1, RIPK2, RIPPLY2, RIPPLY3, RMDN3, RNASEH1, RNASEK, RNF185, RNF187, RNF2, RNF207, RNF208, RNF212, RNF223, RNF227, RNF32, RNF4, RORA, RPE, RPIA, RPL21, RPL41, RPL7L1, RPP40, RPS6KA1, RRBP1, RRP1, RRP9, RSAD1, RSPH14, RTN2, RTP1, RUNX3, RXRB, S100A11, SACK1D, SAMD1, SAMD11, SAMD8, SAPCD2, SARDH, SCAF8, SCAMP4, SCNN1G, SCT, SCUBE2, SDC1, SDC4, SDHAF4, SEC14L2, SEC14L5, SEC24B, SEMA4F, SEPHS1, SERPINB8, SERPINF2, SESN2, SF3A1, SFRP5, SGPP1, SGSM1, SGTB, SH2B2, SH3BP4, SH3GLB1, SHB, SHISA4, SHISA5, SHISAL1, SHLD1, SIAH2, SIK1, SIKE1, SIRPA, SIRT5, SIX2, SIX6, SKIC2, SLBP, SLC10A7, SLC12A5, SLC16A11, SLC16A13, SLC16A6, SLC16A8, SLC18A2, SLC22A15, SLC23A2, SLC25A25, SLC25A34, SLC27A1, SLC29A3, SLC29A4, SLC30A2, SLC30A7, SLC31A1, SLC35B2, SLC35C1, SLC35E1, SLC35E2B, SLC35F3, SLC35F6, SLC35H1, SLC38A3, SLC39A1, SLC39A4, SLC39A7, SLC45A3, SLC47A2, SLC61A1, SLC6A19, SLC6A3, SLC71A2, SLC7A10, SLC9A8, SMAD3, SMAD5, SMARCD2, SMIM15, SMIM20, SMIM29, SMIM8, SMTNL2, SMUG1, SMYD5, SNAI1, SNAPIN, SNCB, SNRPD3, SNRPE, SNTA1, SNX1, SNX17, SNX18, SNX6, SOAT2, SOCS6, SOD1, SOWAHA, SOX1, SOX12, SOX21, SOX8, SP1, SP3, SPAG6, SPEM1, SPG21, SPOUT1, SPR, SPRY4, SPTAN1, SPTB, SPTSSA, SPTY2D1, SPX, SRD5A3, SREBF2, SRM, SRMS, SRR, SRSF6, SRXN1, SS18L2, SSC4D, ST6GALNAC4, STARD7, STAT3, STAU1, STPG1, STRN, STX11, STX12, STX18, STX6, STX8, SUMO1, SUMO3, SURF4, SURF6, SUSD1, SUSD6, SWSAP1, SYCN, SYNE4, SYNGR2, SYVN1, TAF5L, TAF6L, TANC1, TAS1R3, TAX1BP3, TBC1D13, TBC1D9B, TBX19, TBX21, TBXA2R, TBXT, TCAP, TCEA1, TCERG1L, TCF7, TCF7L2, TCFL5, TCL1B, TCN2, TCOF1, TCP11, TEAD3, TEAD4, TEC, TECPR2, TEF, TEN1, TENT4A, TERF2, TET1, TFAP2C, TFB2M, TFCP2, TFCP2L1, TGDS, TGFBR3L, TGIF1, TGIF2, TGOLN2, TGS1, THAP12, THBD, THEMIS2, THRA, THUMPD1, TIFA, TIMM17A, TIMM21, TIMM44, TINCR, TIRAP, TK1, TLE1, TLE5, TLE6, TLNRD1, TMED2, TMED4, TMED9, TMEM108, TMEM115, TMEM120B, TMEM123, TMEM127, TMEM129, TMEM14B, TMEM158, TMEM163, TMEM167B, TMEM171, TMEM177, TMEM179B, TMEM192, TMEM198, TMEM229A, TMEM267, TMEM268, TMEM278, TMEM38A, TMEM39A, TMEM51, TMEM60, TMEM61, TMEM82, TMEM95, TMIGD2, TMPPE, TMT1B, TMX2, TNFAIP8, TNFRSF10B, TNFRSF11A, TNFRSF25, TNIP2, TOPORS, TOX, TP53, TP63, TPMT, TPRA1, TRAK1, TRAK2, TRAM1L1, TRIB1, TRIB3, TRIM32, TRIM35, TRIM4, TRIM56, TRIM65, TRIM66, TRMT6, TRNT1, TRPV2, TRPV4, TRRAP, TSC22D4, TSEN34, TSPAN12, TTC31, TTC9, TTLL12, TTPA, TUBA1B, TUBB, TUBGCP6, TVP23C, TWF2, TWIST1, TWNK, TXLNA, UBE2B, UBE2E2, UBE2L3, UBE2Z, UBQLN4, UBTF, UBXN2A, UCKL1, UFSP1, UGDH, UGT3A2, ULBP1, ULBP3, ULK1, UNC13A, UNG, UPP1, UQCC4, UQCC5, UQCR11, UQCRH, URM1, UROC1, USF1, USP12, USP39, UTF1, UTP15, VAPA, VASP, VAX1, VDAC1, VDR, VGF, VGLL2, VIL1, VPS18, VPS37D, VPS4A, VSIG10L, VSIG2, VSTM2L, VTN, VWA3A, VWA7, WBP4, WDCP, WDR20, WDR55, WDR77, WDR82, WDR93, WFDC2, WFDC3, WIPF2, WNK4, WNT11, WNT3A, WNT9A, WSB2, WT1, XBP1, XPA, XPC, XPNPEP3, XXYLT1, YIF1A, YIF1B, YRDC, YTHDF1, YTHDF2, YTHDF3, YWHAG, ZBTB14, ZBTB40, ZBTB46, ZBTB49, ZBTB5, ZBTB7B, ZBTB7C, ZDHHC18, ZFP57, ZFYVE21, ZGLP1, ZHX1, ZIC1, ZKSCAN1, ZKSCAN3, ZMAT5, ZNF143, ZNF148, ZNF184, ZNF263, ZNF281, ZNF322, ZNF326, ZNF334, ZNF35, ZNF362, ZNF441, ZNF469, ZNF48, ZNF497, ZNF517, ZNF555, ZNF557, ZNF581, ZNF655, ZNF696, ZNF700, ZNF710, ZNF717, ZNF784, ZNF786, ZNF791, ZNF792, ZNF823, ZNF836, ZNF843, ZNF845, ZNF852, ZNF860, ZP1, ZSCAN10, ZSCAN21, ZSCAN5A, ZSWIM4, ZXDC, ZYG11B
Column: 41467_2020_20087_MOESM11_ESM.xlsx-Supplementary_Data_8B-Sonawane_testis
Caption: S-LDSC. We determined that the non-coding annotations retained the bulk of the overall signals (**8**)  Supplementary Dataset 8

Genes (234): ACOX2, ADCY3, ADIRF, ADPRH, ALX4, ANO9, ARC, ARHGAP30, ATP2C2, B3GNT4, B4GALT5, B9D1, BAG3, BBC3, BLTP2, BRD1, BUB1, C11orf52, CADM4, CADPS2, CBLN2, CCDC9B, CD1A, CD1E, CD3D, CD48, CD52, CELSR2, CHD8, CIAO2B, CLDN23, CLDN3, CLIC5, CLSTN2, CNIH2, COL6A5, COPE, COXFA4L3, CPQ, CPVL, CRIP2, CSDC2, CTNND2, CTSF, CTSZ, CXCL12, CXXC1, DCHS1, DENND3, DLGAP4, DUS3L, ECRG4, EEA1, EFNB3, ELOVL3, EMP3, ERRFI1, FAM20C, FAM3D, FAM43A, FAM89A, FBXL20, FBXL7, FBXO2, FBXO5, FEM1B, FLOT2, FLRT3, G6PC3, GAPDHS, GATA2, GCH1, GDE1, GFAP, GIMAP7, GLIS2, GLT8D2, GMPR, GNA15, GPT2, GREM2, GRM2, GSTP1, GTF2A1, H2AX, HAS3, HERC1, HEY2, HIF1A, HK3, HPGDS, HRC, HYAL2, ID1, IFITM10, IFT57, IL17B, IL17D, IL33R, IL4I1, IRF4, ITGAM, KCTD14, KIAA1671, KLF15, KLHL41, KPLCE, KRT27, KRT80, LAMB1, LIPN, LTA4H, LYN, MAP1LC3A, MAP3K6, MDFI, MGME1, MIDEAS, MMP27, MRGPRX2, MSL1, MYBL2, MYCT1, MYEOV, MYO7B, NAA25, NCALD, NCLN, NHERF1, NKG7, NLGN2, NLRP1, NPAS1, NPR1, NT5C, NTN4, OLFML3, PALM, PARD3, PARP10, PCSK1, PHLDB2, PHYHIP, PKHD1L1, PKP1, PKP3, PLEKHF2, PLEKHG4, PLK4, POU3F3, PRPF31, PRR14, PSMA3, PSRC1, PTCH2, PTGS2, PTN, PTPRG, PTX3, PXDN, RAB26, RAB32, RBX1, RCAN2, RCL1, RELT, RFTN1, ROMO1, RORA, RPRML, RPS5, RPTN, RPUSD1, RUNX2, S100A10, S100A2, S1PR1, SACK1H, SC5D, SCAF1, SDF2L1, SDR9C7, SERPINB5, SERPINE2, SERTAD3, SFRP5, SGMS1, SIGLEC6, SLC16A5, SLC20A1, SLC22A5, SLC24A5, SLC34A2, SLC39A2, SLC4A11, SMCR8, SPARCL1, SPINK7, SPINT3, SPOCK1, SRM, SSC5D, ST3GAL4, STK17A, STK39, STX4, SYCN, SYTL2, TBC1D16, TBX15, TET3, THOP1, TLCD3A, TMEM123, TMEM125, TMEM259, TMEM63A, TMEM86A, TRABD, TRARG1, TRMT2A, TSPAN1, TTC17, TUBE1, UBALD1, UBE2G1, UNC119B, USP2, ZBTB7A, ZC3H12C, ZCCHC2, ZCCHC24, ZNF574, ZNF628
Column: 41467_2020_20087_MOESM11_ESM.xlsx-Supplementary_Data_8B-Saha_skinsun
Caption: S-LDSC. We determined that the non-coding annotations retained the bulk of the overall signals (**8**)  Supplementary Dataset 8

Genes (589): ABCB11, ABCC9, ACACA, ACAN, ADAMTS6, AFF4, AGAP1, AGTPBP1, AHCTF1, AHDC1, AHNAK, AKAP11, AKAP13, AKAP6, AKAP9, AMOTL1, ANK1, ANK2, ANK3, ANKHD1, ANKRD11, ANKRD12, ANKRD17, ANKS1A, AP1G1, AP3B1, AP3B2, APC, AQR, ARFGEF1, ARHGAP29, ARHGAP31, ARHGAP32, ARHGAP35, ARHGAP5, ARHGEF11, ARHGEF12, ARHGEF17, ARHGEF2, ARID1A, ARID1B, ARID2, ARID4A, ARID4B, ARID5B, ASH1L, ASTN2, ASXL3, ATAD2, ATAD2B, ATAD5, ATF7IP, ATG2B, ATP1A1, ATP2A3, ATR, ATRN, BAZ1B, BAZ2A, BAZ2B, BCAS3, BCL9L, BDP1, BIRC6, BLTP1, BLTP2, BMP1, BMPR2, BPTF, BRPF1, BRWD1, BSN, BTAF1, CACNA1B, CACNA1E, CACNA1I, CACNA2D2, CACNA2D3, CAD, CAMSAP1, CAMSAP2, CAMTA1, CAND1, CCDC80, CCDC88A, CDC42BPB, CDK12, CDK13, CELSR2, CENPE, CEP170, CEP350, CFH, CHD1, CHD2, CHD3, CHD4, CHD6, CHD7, CHD8, CHD9, CHRD, CIT, CKAP5, CLIP2, CLSPN, CLTC, CNOT1, CNTN1, CNTN4, COL12A1, COL1A1, COL1A2, COL4A1, COL5A2, COPB1, COPB2, CPS1, CREBBP, CSE1L, CSMD3, CTNNA2, CTNND1, CTNND2, CTR9, CUL1, CUX1, CUX2, CWC22, DAPK1, DCHS1, DCTN1, DDB1, DDX23, DDX46, DENND4A, DENND5B, DHX15, DHX38, DHX9, DICER1, DIP2B, DLG5, DMXL1, DMXL2, DNAJC13, DNAJC6, DOCK10, DOCK2, DOCK4, DOCK7, DOT1L, DSCAM, DSCAML1, DSP, DST, DYNC1H1, EGFR, EHMT1, EIF2AK3, EIF3A, EIF4G1, EIF5B, EP400, EPB41L3, EPHA7, EPHA8, ERBB2, ESPL1, FAM135A, FAM135B, FAM193A, FAT1, FBN1, FBN2, FGD5, FHIP1B, FLNB, FLNC, FLT1, FNDC1, FNDC3A, FNDC3B, FOXP2, FRY, FRYL, GAPVD1, GIGYF2, GLG1, GLI3, GOLGA2, GOLGA5, GPATCH8, GRIK3, GRIK5, GRIN2B, GTF3C1, GTF3C2, HDAC4, HDAC9, HEATR1, HECTD1, HELZ, HERC1, HERC2, HERC4, HIP1, HIP1R, HIRA, HIVEP1, HIVEP2, HMCN1, HNRNPU, HNRNPUL1, HNRNPUL2, HSPA4, HSPG2, IKBKB, INO80, INPP4A, INSR, INTS3, IPO11, IPO9, IQGAP1, ITGA5, ITPR1, ITSN1, JAG1, JMJD1C, KAT6A, KAT6B, KCNQ5, KDM1A, KDM2A, KDM3B, KDM5A, KIAA1549, KIDINS220, KIF13A, KIF1B, KIF23, KIF26B, LATS2, LENG8, LRP1, LRP1B, LRP2, LRP6, LRRC7, LRRK1, LTN1, LYST, MACF1, MAGI3, MAML2, MAN2A1, MAP1A, MAP2, MAP3K1, MAP3K12, MAP3K13, MAP3K4, MAP4, MARK1, MAST2, MAST4, MBD5, MCF2L, MDGA2, MDN1, MED1, MED12L, MED13, MED13L, MEGF8, MGA, MICAL3, MLLT6, MTCL2, MTOR, MYH10, MYH11, MYH9, MYO1E, MYO5A, MYO9A, MYO9B, MYOCD, MYT1L, NAV1, NAV3, NBEA, NCAN, NCKAP5, NCOA1, NCOA2, NCOA6, NCOA7, NCOR1, NEDD4L, NEO1, NEURL4, NF1, NFASC, NFAT5, NFATC2, NIPBL, NLRP3, NOL6, NOTCH1, NOTCH2, NOTCH3, NPR2, NRXN1, NSD1, NUMA1, NUP153, NUP98, OSBPL6, OTUD4, PARP14, PARP8, PBRM1, PCDH1, PCDH9, PCF11, PCLO, PDS5A, PDZD2, PHC3, PHF2, PHF20L1, PHF3, PHIP, PIK3CA, PIK3CD, PIK3R4, PITPNM2, PKD1, PKP4, PLCG1, PLEKHA5, PLEKHA6, PLXNA1, PLXNA2, PLXNA4, PLXNB2, PLXNC1, PLXND1, POGZ, PPFIA1, PPFIA2, PPP1R12A, PPP1R9A, PPP4R1, PPP6R3, PPRC1, PREX1, PRICKLE2, PRP4K, PRPF3, PRPF6, PRRC2A, PRRC2C, PSD3, PSMD1, PSME4, PTCH1, PTK2B, PTK7, PTPN14, PTPRG, PTPRK, PTPRM, PTPRZ1, PUM1, PUM2, R3HDM1, RAB3GAP2, RABEP1, RAD54L2, RALGAPA1, RANBP2, RAPGEF2, RASA1, RB1, RBBP6, RBL2, RBM25, RBM5, RBM6, RELN, RET, REV1, REV3L, REXO1, RGS12, RIMS1, RLF, RNF111, RNF17, ROBO1, ROCK1, ROCK2, RPRD2, RREB1, RSF1, RYR2, RYR3, SAFB, SAFB2, SBF2, SBNO1, SCAF4, SCAF8, SCN1A, SCN2A, SCN3A, SCN4A, SCUBE1, SEC16A, SEC24B, SENP6, SETD1A, SETD5, SETDB1, SF3B1, SHANK1, SHPRH, SHROOM3, SIN3A, SIPA1L1, SIPA1L2, SLC12A2, SLC12A5, SLC4A10, SLC9A2, SLC9C2, SLIT2, SLIT3, SLMAP, SLTM, SMARCA4, SMARCA5, SMARCAD1, SMARCC1, SMC3, SMC6, SMCHD1, SMG1, SMG7, SMURF2, SNRNP200, SORBS1, SORBS2, SORL1, SOS1, SPAG9, SPECC1L, SPEG, SPEN, SPTA1, SPTAN1, SPTB, SPTBN1, SPTBN2, SRCAP, SRCIN1, SREBF2, STAG1, STIL, STXBP5, SUGP2, SULF1, SUPT16H, SUPT6H, SVEP1, SVIL, SYMPK, SYNE1, SZT2, TAF1L, TANC2, TAOK2, TBC1D9, TCF20, TCOF1, TDRD1, TET1, TET3, THRAP3, THSD7A, TIAM1, TJP1, TLK2, TLN1, TMEM131, TNIK, TNR, TNRC18, TNRC6A, TNRC6B, TOP2B, TOPBP1, TP53BP1, TP53BP2, TPP2, TPR, TRAPPC10, TRAPPC8, TRERF1, TRHDE, TRIM24, TRIM33, TRIO, TRIP12, TRPS1, TRRAP, TSC1, U2SURP, UBAP2L, UBE3C, UBE4A, UBN1, UBN2, UBR2, UBR3, UBR4, UBR5, UGGT1, UNC13C, UPF2, USP19, USP24, USP31, USP32, USP34, USP42, USP47, USP48, USP7, USP8, UTP20, UTRN, VCAN, VCPIP1, VPS13D, WDFY3, WDR33, WDR7, WWP1, XPO5, XPO6, XPO7, XRN1, YLPM1, YTHDC1, YTHDC2, ZBED4, ZBTB11, ZBTB38, ZC3H13, ZC3H4, ZC3H7A, ZC3H7B, ZEB2, ZFC3H1, ZFHX3, ZFHX4, ZFR, ZFYVE9, ZMYM2, ZMYM4, ZNF217, ZNF280D, ZNF292, ZNF318, ZNF407, ZNF445, ZNF462, ZNF521, ZNF532, ZNF608, ZNF609, ZNF638, ZNF644, ZZEF1, ZZZ3
Column: 41467_2020_20087_MOESM11_ESM.xlsx-Supplementary_Data_8B-highPhi
Caption: S-LDSC. We determined that the non-coding annotations retained the bulk of the overall signals (**8**)  Supplementary Dataset 8

Paper: PMC7721881 (part 3 of 81)
